Paper: PMC5122459
Gene lists read by software from the paper's tables and supplementary files (Rummagene). Names were converted to human gene symbols, whatever the organism studied; row order is not kept.

Column: elife-16519-supp1.xls-Table_S1-Supplementary_Table_1_All_CONIM_proteins
Caption: whereas one gene (TP53) is associated with a significantly higher number of CNAs (see **Supplementary file 1**)  All CONIM proteins.DOI: http://dx.doi.org/10.7554/eLife.16519.013
Genes (63): TP53 SETD2 ITGB4 LENG8 ARHGAP21 NLRP9 CDH1 TSGA10 RNF43 CTNNB1 ZNF862 ATRX ARHGEF15 DLEC1 ARID1A SMC1A YLPM1 BCL9L BRAF CIC BLTP3A TNRC6A PIK3R1 DCTN1 SYCP1 PBRM1 AK9 TCERG1 WWC3 PTEN ZC3H18 NIPBL GPRASP1 AQR SLK AP2A2 GALNT16 PIK3CA FLNB ZNF878 KANSL1 PLXNB1 LARP4B TEK EP400 PTPRG TCF20 PTPRU PTPN23 DYRK3 ARFGEF1 MIDEAS CTCF RBM25 HDAC4 CASP8 MYO1D ADGRL1 GIGYF2 MAP3K1 BMPR2 KRAS RAD50
